Paper: PMC9236884
Gene lists read by software from the paper's tables and supplementary files (Rummagene). Names were converted to human gene symbols, whatever the organism studied; row order is not kept.

Column: DataSheet_2.xlsx-Sheet2-Gene_Name
Caption: . A total of 160 somatic variants from 66 different genes were identified ( **Supplementary Table 3**)  Click here for additional data file
Genes (66): TRAF7 BRCA2 SMARCB1 CDKN2C RAD51D BIRC3 PIK3CA PRKDC INPPL1 NF1 PIK3CB PPM1D ABL2 SHH FGFR3 PTCH2 RASA1 NTRK2 BRAF EGFR TP53 NF2 MLH1 AKT1 DDX3X CDH1 MDM4 BARD1 MTOR PBRM1 KLF4 ROS1 KRAS ERBB2 FUBP1 TERT RELA BRCA1 MDM2 MGA SMO PDGFRA FGFR2 FAT1 BAP1 IDH1 ATRX NOTCH1 SESN1 KDR PIK3C2G CIC NSD2 DAXX FGFR4 PTCH1 H3C2 ALK STAT6 NOTCH3 TMPRSS2 MET PDGFRB SMARCA2 SLIT2 ERCC2
